Gene lists read by software from the paper's tables and supplementary files (Rummagene). Names were converted to human gene symbols, whatever the organism studied; row order is not kept.

Genes (34): HIBCH, MAT2A, BCAT2, ASL, PAH, SHMT2, HIBADH, HMGCL, GLDC, SLC25A13, HGD, PHGDH, SLC1A2, ARG1, SUOX, ALDH18A1, ETHE1, ECHS1, DLD, DHTKD1, HPD, GLS, DBT, PRODH, SLC25A15, AUH, GLUL, IVD, GPT2, HYKK, SLC1A3, BCKDHA, KMO, MCCC2
Column: nihms-1980915.nxml-Table_1-Human_gene; NIHMS1980915-supplement-2.xlsx-A-Human_gene; NIHMS1980915-supplement-2.xlsx-B-Human_gene

Paper: PMC11037929
